Source: Rummagene, which extracts columns of genes from supplementary tables. Genes are given as human symbols even where the study used another organism, and not in the table's order.

Genes (11): ADAMTS5, MMP9, MMP3, CCN2, TIMP3, TIMP1, TIMP4, TIMP2, ADAMTS4, MMP13, ACAN
Column: JSP2-4-e1148.nxml--Unnamed_0
Caption: using the GraphPad Prism Software. Two‐way ANOVA followed by Tukey's multiple comparisons test (Figures **2**)  Comparison of mRNA expression of ECM components between sedentary male and female WT and SPARC‐null miceMCol1a1Col2a1Col10a1ACANMMP3MMP9MMP13ADAMTS4ADAMTS5TIMP1TIMP2TIMP3TIMP4CCN2

Paper: PMC8479527
